Paper: PMC4982230
Gene lists read by software from the paper's tables and supplementary files (Rummagene). Names were converted to human gene symbols, whatever the organism studied; row order is not kept.

Column: 13100_2016_Article_70.nxml--Unnamed_0
Caption: degree, non-LTR retrotransposon sequence itself and the nature of TPRT mitigate genomic insertions. Most L**1**  Cellular factors associated with mammalian non-LTR retrotransposon activityPost-transcriptionalAICDAAPOBEC1APOBEC3ATG5BECN1CALCOCO2HNRNPLKIAA0430MOV10MTNR1APABPC1RNASELSAMHD1SQSTM1TEX19TREX1ZC3HAV1piRNA/RNAi-PathwaysASZ1DDX4DGCR8DICER1DROSHAEXD1FKBP6GTSF1HENMT1HSP90AA1MAELMIR128-1MOV10L1PIWIL1PIWIL2PIWIL4PLD6TDRD1TDRD5TDRD9TDRD12TDRKHEpigenetic/Nuclear FactorsALKBH1ATMCHAF1DCLRE1CDNMT1DNMT3ADNMT3BDNMT3LEHMT2ERCC1ERCC4KDM1ALIG4MECP2MORC1PRKDCSIRT6SUV39HTRIM28UHRF1XRCC4XRCC6Krüppel-associated box domain-containing zinc finger proteins (KRAB-ZFPs)ZBTB16ZNF91ZNF93Other transcription factorsAHRCTCFETS1RARRUNX3SNAI2SOX2SP1TP53YY1
Genes (70): MOV10, TP53, APOBEC1, KDM1A, BECN1, MTNR1A, DICER1, PRKDC, TEX19, ZNF93, HNRNPL, DROSHA, TDRKH, DNMT3B, YY1, DNMT1, DNMT3A, FKBP6, SNAI2, ZNF91, ALKBH1, XRCC6, DNMT3L, SQSTM1, EHMT2, SUV39H1, PLD6, EXD1, SIRT6, UHRF1, TREX1, MOV10L1, MORC1, SOX2, DCLRE1C, CTCF, PIWIL4, ASZ1, ERCC4, HENMT1, PABPC1, TDRD1, XRCC4, PIWIL2, GTSF1, CALCOCO2, SP1, DDX4, HSP90AA1, ETS1, RUNX3, ZC3HAV1, SAMHD1, TDRD9, ZBTB16, MARF1, MAEL, PIWIL1, MECP2, ATM, TDRD12, TRIM28, LIG4, AICDA, DGCR8, ERCC1, AHR, ATG5, RNASEL, TDRD5
